Gene lists read by software from the paper's tables and supplementary files (Rummagene). Names were converted to human gene symbols, whatever the organism studied; row order is not kept.

Genes (99): EEF2, EIF3A, EIF3F, EIF3G, FAU, MRPL22, NPSR1, RPL10, RPL10A, RPL10L, RPL11, RPL12, RPL13, RPL13A, RPL14, RPL15, RPL17, RPL17-C18orf32, RPL18, RPL18A, RPL19, RPL21, RPL22, RPL22L1, RPL23, RPL23A, RPL24, RPL26, RPL26L1, RPL27, RPL27A, RPL28, RPL29, RPL3, RPL30, RPL31, RPL32, RPL34, RPL35, RPL35A, RPL36, RPL36A, RPL36A-HNRNPH2, RPL36AL, RPL37, RPL37A, RPL38, RPL39, RPL39L, RPL3L, RPL4, RPL41, RPL5, RPL6, RPL7, RPL7A, RPL7L1, RPL8, RPL9, RPLP0, RPLP1, RPLP2, RPS10, RPS11, RPS12, RPS13, RPS14, RPS15, RPS15A, RPS16, RPS18, RPS19, RPS2, RPS20, RPS21, RPS23, RPS24, RPS25, RPS26, RPS27, RPS27A, RPS27L, RPS29, RPS3, RPS3A, RPS4X, RPS4Y1, RPS5, RPS6, RPS7, RPS8, RPS9, RPSA, RPSA2, RSL24D1, RSRC1, SEC61G, UBA52, UBC
Column: srep37690-s1.xls-Sheet1-Unnamed_1
Caption: Supplementary Table S1

Paper: PMC5121591
